Paper: PMC8914943
Source: Rummagene, which extracts columns of genes from supplementary tables. Genes are given as human symbols even where the study used another organism, and not in the table's order.

Column: Table_2.docx-0-Abbreviation
Caption: TNF-beta pg/ml: 6,55; TPO pg/ml: 1,050. For a list of all assessed markers (see **Supplementary Table 2**)  Click here for additional data file
Genes (22): CXCL5, IL10, KITLG, IL13, IL7, IL4, IL5, CCL2, IL6, IL18, TF, TNF, MMP3, TPO, IL2, MMP9, LTA, BDNF, ICAM1, AFP, IL3, IL15

Column: fneur-13-834580.nxml--Unnamed_0
Caption: All correlation coefficients of these significant associations were between 0.2 and 0.4 (see **Table 6**)  Correlation between serum inflammatory markers with CSF PD-biomarkers in Parkinson's DiseaseCA-125CKMBFABPICAM-1IgEIL-6IL-7IL-10IL-12p40IL-13IL-15IL-16IL-18MCP-1MIP-1 betaMMP3TFTNF-alphaTPO
Genes (12): IL7, ICAM1, IL18, IL13, TF, IL10, IL15, IL6, MMP3, TPO, CCL2, TNF
